Paper: PMC7214468
Source: Rummagene, which extracts columns of genes from supplementary tables. Genes are given as human symbols even where the study used another organism, and not in the table's order.

Column: 41419_2020_2562_MOESM1_ESM.docx-0-Genes
Caption: s, and 72 °C for 30 s. Quantitative analysis was performed using StepOne Software v2.**1**  Supplementary table
Genes (5): CUEDC2, TRAP, ADIPOQ, BGLAP, IBSP
